Gene lists read by software from the paper's tables and supplementary files (Rummagene). Names were converted to human gene symbols, whatever the organism studied; row order is not kept.

Genes (97): ABCF1, ACTR3, ADAR, ANLN, AP2B1, ASCC3, ATG5, ATXN2, BUD23, C3, CDK9, CFL1, CHMP5, CLUH, COMT, COPA, COPG1, CPNE1, CUL4A, DAZAP1, DCAF1, DDX17, EEF1D, EIF3A, EIF4E, ELP3, ERP44, ESD, EXOSC9, EYA1, FKBP10, GINS1, GSR, GTF2A2, GTF2I, HARS1, HDAC1, HELLS, HGH1, HMGA1, HNRNPDL, HNRNPH3, HNRNPK, HSPB1, IFT27, IGF2R, IK, IMPA1, KIF5B, MPG, MTOR, MYO1C, MYO6, NARF, NF1, NIF3L1, NSMF, NSUN2, PAAF1, PICALM, POLR3C, PPP2R2D, PPP4R3A, PRIM1, PRKDC, PRPF19, PRPF8, PSMA5, PSMD1, PSME4, PURB, PYGM, RAB35, RABEPK, RBMS2, RIOK3, RNF113A, RNF20, RPAP3, RPS15A, RPS3, SCRN1, SEC23A, SMG8, SNRNP200, SPR, SUPT16H, SYNCRIP, THUMPD3, TP63, TPI1, TXLNG, UGGT1, USP39, WDR48, WDR89, YTHDF1
Column: mmc1.xlsx-Hoja1-ME_Black

Genes (329): ABCD3, ABCF3, ACADM, ACO1, ACOT7, ACSF3, ACSS2, ACTR1A, ACTR2, ADH5, ADI1, AFG2B, AHCY, AKR1B10, AKR1D1, ALDH1L1, ALDH8A1, ANP32B, ANXA7, AP1B1, AP1G1, AP1S1, AP1S3, APC2, APCS, APMAP, APOBEC3D, APRT, ARF4, ARF5, ARHGAP18, ARHGDIA, ARHGEF1, ARIH1, ARL2, ARL3, ARPC4, ARPC5L, ATL2, ATP2B1, ATP6V1D, BBX, BICD2, BTF3, CAD, CADM3, CAPG, CAPN1, CASP3, CASTOR1, CAT, CBL, CBR1, CCDC43, CCNB2, CD180, CDC27, CDC42, CDKN2A, CHAC2, CHKA, CHM, CHMP1B, CHMP7, CHUK, CIP2A, CKB, CLIC1, CLTC, CMBL, CNOT9, COLEC12, COMMD2, COPG2, CSRP1, CTPS2, CUL2, CYFIP1, DBNL, DCTD, DCTN5, DDX39B, DDX3Y, DENND10, DHRS9, DIMT1, DNM2, DOCK7, DSTN, DTD2, EEF1A1, EEF1AKMT4, EEF1E1, EIF2B3, EIF2B4, EIF3F, EIF5A, EIPR1, ELP4, ENO3, EXOSC2, EXOSC4, FAM50A, FPGT, FRYL, GALT, GAMT, GAPVD1, GCA, GET3, GLA, GMFB, GMNC, GPN1, GRIPAP1, GRK2, GRWD1, GSTM3, GTF3C5, HAGH, HAS1, HBA1, HDLBP, HINT3, HLCS, HNRNPC, HNRNPR, HPS6, HPSE2, HSPBP1, HTATIP2, HYPK, IFT81, IGF2BP3, IKBKB, ILF3, IRGQ, ISOC1, ISYNA1, JMJD6, KCNAB2, KPNA2, KPNA3, KRAS, KRT18, LACTB2, LCN1, LGALS3, LSM12, LY6G6F, LYZ, MAGEE2, MAP3K7, MAP7D1, MARK2, MCM3, MDH1, METTL21A, MICAL3, MIDEAS, MOB1A, MORF4L2, MPRIP, MSN, MVD, MYO15A, NADSYN1, NEK9, NIT2, NLE1, NME2, NMI, NMT2, NPEPL1, NQO1, NR2C2AP, NT5C1B, NT5DC1, NUB1, NUDCD1, NUDT1, NUFIP2, NUMBL, NUP43, OGA, OLA1, OSBPL10, OVCA2, PA2G4, PABPN1, PAFAH1B2, PANK3, PANK4, PBDC1, PCMT1, PDAP1, PDCD6, PDE12, PDE6D, PEBP1, PFN1, PGAM1, PGP, PIGR, PIH1D1, PIK3C3, PIP, PLCG1, PMVK, PNO1, POLR2C, POLR2H, PPIB, PPM1G, PPP1CC, PPP6R3, PRDX6, PREP, PRKAG1, PRKCI, PRKRA, PROC, PROCR, PRPSAP1, PSAT1, PSMA7, PSMB3, PSMD9, PTGR1, PTPN11, RAB10, RABGGTB, RABIF, RALA, RAP1B, RASGRP3, RFK, RHOC, RIN3, RNF114, RNF214, RNMT, RNPEP, RPL26L1, RPL37A, RPLP0, RPS15, RPS29, RRAGA, RRM1, RRM2B, RTCA, SARNP, SAT2, SDCBP, SDSL, SEPTIN10, SERPINB1, SERPINB6, SLFN13, SMAD2, SMN1, SMYD5, SNRPD3, SNX14, SOD1, SPC25, SRM, SRSF3, SUZ12, TAOK3, TARDBP, TAX1BP3, TBCC, TDP2, TFCP2L1, TFG, TFRC, TGIF2, THOC3, THTPA, TK1, TKFC, TKT, TMED9, TMOD3, TNPO1, TPM1, TRAPPC1, TRAPPC3, TRAPPC4, TRAPPC5, TRIM21, TRIP4, TRMT11, TRMT112, TRMT5, TSG101, TSN, TTC38, TTC4, TUBA4A, TUBA8, TUBB2A, TUBB6, TXNDC5, U2AF2, UBA2, UBASH3B, UBE2G1, UCHL1, USP40, VPS13C, VPS18, VPS53, VTA1, WASHC3, WASHC5, WDR37, WDR4, WDR6, XPNPEP1, YKT6, YTHDC2, YWHAB, YWHAG, YY1, ZNF678, ZNRF1
Column: mmc1.xlsx-Hoja1-ME_Blue

Genes (268): AACS, AAR2, ABI1, ACBD3, ACBD6, ACTC1, ACTN1, ACTR10, ADSL, AGFG1, AHCYL1, AHNAK, ANAPC1, ANAPC7, AP3B1, AP3M1, ARCN1, ARHGAP12, ARHGEF10, ARHGEF7, ARPC1B, ATG12, BRCC3, BYSL, C11orf98, CARHSP1, CARS1, CAST, CCDC25, CCNH, CD44, CDC16, CDC25B, CDK2, CDK6, CHD1L, CHD8, CHORDC1, CIT, CLASP2, CLIP1, CMIP, CNN2, COPS4, CPNE2, CRLF3, CTTNBP2NL, CUL3, DBN1, DCPS, DCTN4, DDX20, DDX3X, DENND5A, DHX29, DNAJC7, DPH1, DRG1, DRG2, DYNC1LI1, DYNC1LI2, ECD, EEF1G, EFTUD2, EIF1AD, EIF2B2, EIF2B5, EIF2S1, EIF2S3, EIF3C, EIF3D, EIF3H, EIF4A3, EIF5, ENAH, ENOSF1, EPB41L1, EXOC6, EXOC7, EXOC8, FADD, FAF1, FBL, FBXO17, FBXO7, FIBP, FKBP4, FLNA, FUBP3, FXR2, GEMIN6, GFPT1, GIGYF2, GLOD4, GNL3L, GOLGA3, GPHN, GRB2, GSDMD, GTF2E1, HAUS6, HLTF, HOOK3, HSP90AA1, IGF2BP1, IQGAP3, KDM3B, KIF3B, KLC1, KLHDC4, KLHL11, KRT77, LARP4, LARS1, LASP1, LIMCH1, LMAN1, LMNA, LPP, LRRC41, LRSAM1, LSM8, LTN1, LYPLA2, MACF1, MAP2K6, MAPRE1, MARS1, METAP2, METTL3, MKLN1, MTCL1, MTUS1, MYH14, MYH9, MYO15B, MYOF, NAXE, NCAPD2, NCAPH, NCK1, NECAP2, NEDD4, NEMF, NHERF1, NLRP2, NMT1, NOB1, NOSIP, NPLOC4, NUBP1, NUDC, NUDT3, NUDT5, NUP214, PABPC4, PACSIN2, PAFAH1B1, PAICS, PANK2, PARD3, PARVA, PCTP, PDLIM1, PDLIM5, PDPK1, PDXDC1, PFKFB3, PGM2, PHPT1, PKN1, PPCS, PPM1F, PPM1H, PPP1CB, PPP1R12A, PPP1R14A, PPP6R1, PRKAA1, PRKAR2A, PSMA3, PSMC6, PTPN12, PTPN23, RABEP2, RANBP2, RAP1GAP, RASSF2, RB1, RBM22, RCC1, RELA, RFC4, RFC5, RLIG1, RNASEH1, RNF213, ROCK1, ROCK2, RPN1, RPS12, RPS27, RPS27L, RPS6KB1, RTF1, RTF2, SAE1, SCYL1, SEPTIN2, SEPTIN9, SETD3, SH2D4A, SH3GL1, SLC7A5, SLK, SMAD4, SNRPE, SNU13, SNX12, SNX15, SPAG9, SPAST, SPATS2, SPECC1, SPTAN1, SPTBN1, SPTBN2, SRGAP2, SSU72, STAM2, STIP1, STRN3, TES, TIGAR, TJP1, TOP2A, TRAF2, TRIP10, TRIP6, TTC5, TUBG1, TXLNA, TXNDC9, TYMS, UBA1, UBAP2, UBE2N, UBR4, UBXN2B, UBXN7, UFC1, UGDH, UPF1, USO1, USP4, VCP, VIPAS39, VPS25, WARS1, WWTR1, XIAP, XRCC4, ZNF507, ZNF598, ZNF787, ZNRF2, ZW10, ZWINT
Column: mmc1.xlsx-Hoja1-ME_Brown

Genes (32): ATXN3L, CPNE8, CTSA, DTWD2, EED, ERO1A, FBXW11, FHL1, FTSJ1, GARS1, GEMIN5, HAUS1, HEATR3, HPCAL1, IRF2BPL, ITCH, MBTPS1, MNAT1, MTMR10, NFKBIE, NPEPPS, NRDC, PMM2, POFUT1, PPP2R5C, PRMT7, RRAS2, S100A4, TCAF1, TDRD7, TPD52L1, TTI1
Column: mmc1.xlsx-Hoja1-ME_Cyan

Genes (132): AARS1, ABI2, ABL1, ACACA, AFAP1L2, AGO2, AK6, AKAP12, ALDH1A1, ALDH3A2, ANKRD39, ANKRD40, ARF6, ARFGAP1, ARFGAP3, ARHGAP17, ARHGAP35, ARMC1, ARRB2, ASAP1, BIRC6, BLMH, CAMK2D, CAP1, CDC34, CDC42BPB, CFAP298, CHMP2B, CKAP4, CKAP5, COPB2, CORO7, CTNND1, CTSZ, DARS1, DDAH1, DHPS, DOHH, EHD2, EIF3B, EIF4A2, EIF4G2, EML4, FARSA, FDXR, FLNB, FNBP1, GALK2, GINS2, GNB1L, GPC1, GRHPR, H1-5, HGD, IRF3, ITGB1, ITPK1, KAT8, KCTD11, KCTD5, KIF11, KIF3A, KRT19, LAMTOR4, MAP1S, MAP2K2, MAP2K3, MAP3K2, MAP3K20, MDN1, METAP1, MLPH, MVB12A, MVP, NDRG1, NRBP1, NT5C2, OGT, PAPSS2, PDCL3, PDXP, PLCXD2, PLEKHA1, POLR1C, POTEI, PPFIBP1, PPP2R5D, PRPSAP2, PSMC3, PTGR2, PTMA, PUF60, PXN, RAB21, RAB3C, RASSF7, RNF34, RPS6KA3, RRM2, RSU1, SARS1, SEC14L2, SEC24C, SERPINE1, SF3A2, SH3GLB2, SHMT1, SHTN1, SMS, SPAG5, SPATS2L, SRP68, STK3, TACC2, TBCB, TMED10, TNFAIP2, TRANK1, TRIM16, TRIOBP, TSLIG3B, UBA6, UBE2L3, UBE2S, UFD1, UPF2, VAC14, WASF2, WDR45, WDR70, YWHAH, ZNF606
Column: mmc1.xlsx-Hoja1-ME_Green

Genes (44): ACAT2, ACOT13, ADAT1, ADSS2, ALMS1, CA8, CFL2, CLIP2, COPS8, CTDP1, DDAH2, EEF2, FBXO3, FN3KRP, FOXP3, GMPR2, KIF1C, LDHAL6A, LRRC8B, MPST, MRI1, NAA25, NME1, NUDT18, PGRMC1, PIR, PITPNB, PLRG1, POLR2K, PSME3, PTPA, QNG1, RAB34, RPL12, RPRD1A, RPS16, SMU1, SNRPD1, TARS1, THOP1, TSEN15, USP9X, YWHAQ, ZZEF1
Column: mmc1.xlsx-Hoja1-ME_GreenYellow

Genes (120): ACTBL2, ACTG1, AMMECR1, ANKRD28, ATE1, ATP6V1H, AURKA, BUD31, CCDC97, CHMP4B, CHRAC1, CMAS, CMTM1, CNOT3, COL1A1, COPS2, CPS1, CTNNBL1, CUL5, DCD, DCDC2, DCTN3, DENR, DNPH1, DPH5, DPYSL5, EDC4, EEFSEC, EHBP1, EIF3K, ELAC2, ELP6, ERCC4, FKBP2, GABARAPL2, GORASP2, HBE1, HEMK2, HRNR, IAH1, INPP1, ITGA3, KIF15, KLHL13, LGALS1, LGALSL, LMAN2, LRRC59, LSM14A, LSM2, MAP2K5, MAPRE3, MEAK7, METTL2B, MRTFB, MTM1, MTRR, MVK, NAE1, NAGK, NANP, NDOR1, NEBL, NFKBIB, NUP62, NXF1, OARD1, OSGEP, PACSIN3, PAPOLA, PDCD10, PEF1, PFN2, PHGDH, PIP4K2C, PLEKHF2, PMS2, PNKP, PRMT1, PROX1, PSMG2, RAD51B, REXO2, RNF40, RO60, RPA3, RPP38, RPS10, RPUSD1, RPUSD2, RTRAF, RWDD1, SACK1D, SEC13, SEC16A, SMYD3, SOS1, SRP72, STK10, TELO2, TP53BP2, TPM4, TPRKB, TRAF6, TRAPPC12, TRIM37, TRIML1, TRIR, TUBA1A, UBE3A, UBR7, UEVLD, UFM1, UPP1, USP11, VPS37A, WASHC4, WRN, XPO4, XRCC1
Column: mmc1.xlsx-Hoja1-ME_Grey

Genes (16): CPSF1, DDB2, DDX5, DNAJB2, GTPBP4, HCFC1, HNRNPA1, HNRNPAB, MYO1E, NELFE, PQBP1, RAB14, RTCB, SIRT6, SRSF7, VPS35L
Column: mmc1.xlsx-Hoja1-ME_Grey60

Genes (26): ASRGL1, ATL3, BABAM1, BCL10, BICC1, CNOT10, COG4, CREG1, DDX39A, DNAJC17, DUS1L, GAN, HDDC3, LLGL1, LONP1, LRP5, MAN2C1, METTL1, PPP2R5A, PTPRB, RRAS, SMARCC2, TCP11L1, TTLL12, UBE2V2, WDR62
Column: mmc1.xlsx-Hoja1-ME_LightCyan

Genes (57): AHSA1, AKAP13, AKT1, BZW2, CACYBP, CAP2, CCDC88A, CNOT1, COPS3, COPS7A, CSK, CTNNA1, CYCS, DNAJA1, DNAJA2, DPH6, ERCC6L, EXOSC1, FASN, G6PD, GART, GFM1, GGA2, GYG1, HSD17B10, IARS1, IDH3G, KIFBP, MALT1, MAP2K1, MAPK1, MGLL, NAA35, NCKAP1, NHLRC2, NMD3, NUP107, NUP93, OTUB1, OTULIN, PCBP1, PHKA1, PITPNA, PKN2, PLS3, PSME2, RARS1, RICTOR, SBDS, STK39, TBCD, UBE2E2, UBE2T, UBE2Z, USP47, VCL, ZBED1
Column: mmc1.xlsx-Hoja1-ME_Magenta

Genes (29): ACYP1, BRAP, BUB1, C2orf69, CNOT2, CRIP1, CRYBG3, CXorf38, DUSP4, EBNA1BP2, ERF, FKBP5, GOLPH3L, GSTO1, HBS1L, KYAT3, NUP160, PSMA4, PYGL, QTRT1, RNF14, SMYD2, SNRPB, SRI, TAOK1, TUT7, TWF2, UBFD1, UNC119B
Column: mmc1.xlsx-Hoja1-ME_MidnightBlue

Genes (81): AASDHPPT, ACAT1, ADK, ALDH18A1, ALDH1B1, ALDH2, APEH, ATP5F1A, ATP5F1B, ATP5F1C, C11orf68, CALR, CCDC91, CORO1C, CPOX, CS, DAB2IP, DLD, DLST, ECH1, ECHS1, ECI1, ERGIC3, ETFA, ETFB, FTL, GLUD1, GOT2, GSTK1, HDAC8, HIBADH, HSP90B1, HSPA5, HSPA9, HSPD1, HYOU1, IARS2, IDH3B, KHK, KRT16, KRT17, KRT4, KRT6B, LRP1B, LRPPRC, MAPK14, MESD, MINPP1, MON2, MRPL46, MYBPC1, MYDGF, NT5C3B, NUCB1, NUDT19, P4HB, PAF1, PDHA1, PDIA3, PDIA4, PDIA6, PIK3C2B, PITRM1, PNPT1, PRDX3, PRDX4, RNF31, SDHA, SERPINH1, SHMT2, SNX9, SPART, SPATA20, SSBP1, SUCLG2, TSPAN3, TST, TUFM, UBE2O, USP15, YARS2
Column: mmc1.xlsx-Hoja1-ME_Pink

Genes (55): AIFM2, ATP2A2, AVL9, CCDC22, COMMD9, DDX47, DIP2B, G3BP2, GTF2E2, H2AC20, H2AC21, H2AC25, H2BC18, H2BC21, H3-3A, H3-7, H4C16, HMMR, HPRT1, IFT74, KRT7, KRT8, LAMA5, LARP4B, LMNB1, MTMR14, NIPSNAP2, NSMAF, PCM1, PHB1, PHB2, POR, PRMT9, PTBP1, PTBP3, RAE1, RBM14, RNPC3, SLC25A3, SLC25A5, SLC3A2, SRP54, SRP9, SSRP1, STARD7, TESC, TIA1, TMPO, VDAC1, VDAC2, VIM, VPS28, WDCP, ZC3HAV1, ZNF608
Column: mmc1.xlsx-Hoja1-ME_Purple

Genes (132): AAK1, ABHD14B, ACTL6A, AIP, ALDOA, ALYREF, ANKHD1, ANKRD17, AP2S1, AP3D1, API5, ARFGAP2, ARFGEF2, ASCC1, ATXN10, BAG6, BAIAP2L1, BLVRA, CCDC93, CFAP36, CKAP2, CLASP1, CLEC16A, COPB1, CPNE3, CSNK1A1, DDB1, DDX24, DDX59, DDX6, DNAAF5, DNM1L, DUSP12, DYNC1H1, DYNLT1, ERGIC1, ETF1, FARSB, FLII, GEMIN4, GGPS1, GIT2, GLRX3, GNB4, GPI, GPN3, GSK3B, GSS, GSTZ1, GTF2B, HAUS5, HDAC2, HEATR6, HSP90AB1, ILK, IPO8, ITPA, KCTD15, KIF2A, LRRC20, LYPLA1, METTL14, METTL2A, MNDA, MSTO1, NAA16, NAP1L1, NAPA, NFKB1, NFKB2, NR3C1, NSMCE3, NUP88, OXSR1, PCYT2, PDCL, PIK3R1, PIP4K2B, PM20D2, POLD1, PPIA, PPP2R5E, PRMT5, PRPF31, PSMG1, PSPH, PTP4A2, PTPN9, RAB3GAP1, RAB3GAP2, RAB6A, RAB7A, RABL6, RIC8A, RIMOC1, RPIA, RPLP1, RUVBL2, SEC24D, SNF8, SNUPN, SPRYD3, STAT5B, STK4, STRN, STRN4, TANGO6, TBC1D15, TBC1D5, TBCE, TBK1, TEX38, THADA, TIAL1, TLK1, TLN2, TPR, TRAFD1, TRIP12, TSR3, TUBB, TUBB4B, TUBGCP2, UBE2A, UBE2D2, UBLCP1, UBR2, UNC45A, VPS16, VPS4B, WDR13, ZNF662
Column: mmc1.xlsx-Hoja1-ME_Red

Genes (33): ACP1, APEX1, APIP, ARIH2, ATXN1L, BABAM2, BKGD, CDK5, CELF1, COL6A6, ECHDC1, ELMO2, EZR, GBE1, MAEA, NAA15, NASP, PFAS, PGK1, PREPL, PSMB4, PSMB6, PSMB7, RAD23A, RHOA, RPE, TRPM1, TUBB4A, TXNDC17, VASP, VPS29, WDR73, ZC2HC1A
Column: mmc1.xlsx-Hoja1-ME_Salmon

Genes (38): ARL6IP4, AURKB, CDC42EP4, DHX30, DSC1, DSG1, DSP, FXR1, GIT1, GSDMA, JUP, KPLCE, KPRP, KRT1, KRT10, KRT14, KRT2, KRT5, KRT6A, KRT72, KRT78, KRT9, LGALS7, NEK7, PATL1, PITHD1, PKP1, PKP3, POF1B, RTN4, S100A8, S100A9, SAR1B, SERPINB12, SERPINB3, SERPINB4, TGM3, UBE2D3
Column: mmc1.xlsx-Hoja1-ME_Tan

Genes (1345): A2M, AAMP, AARSD1, ABCE1, ABCF2, ABRAXAS2, ABTB3, ACAA1, ACAA2, ACAP1, ACLY, ACO2, ACOT1, ACTB, ACTN4, ACTR5, ACY1, ADA, ADAMTS12, ADAMTSL3, ADD1, ADD2, ADISSP, ADPRS, ADRM1, AFG2A, AFP, AGL, AGR2, AGRN, AHNAK2, AHSG, AIMP1, AIMP2, AK1, AK2, AKAP10, AKR1A1, AKR1B1, AKR1B15, AKR1C1, AKR1C2, AKR7A2, AKT1S1, AKT3, ALB, ALDH16A1, ALDH1A3, ALDH3A1, ALDH3B1, ALDH7A1, ALDH9A1, ALDOC, ALKBH5, AMD1, AMDHD2, AMPD2, ANAPC10, ANAPC2, ANAPC5, ANKRD2, ANKRD52, ANP32A, ANP32E, ANXA1, ANXA11, ANXA2, ANXA3, ANXA4, ANXA5, ANXA6, ANXA8L1, AP1M1, AP2A2, AP2M1, AP3S1, APBB1IP, APPL1, ARAF, ARAP1, ARG1, ARHGEF18, ARHGEF2, ARL6IP1, ARPC1A, ARPC2, ARPC3, ARPC5, ARPIN, ASMTL, ASNS, ASPSCR1, ASS1, ATG4B, ATG7, ATIC, ATOX1, ATP5PD, ATP6V1A, ATP6V1B2, ATP6V1C1, ATP6V1E1, ATP6V1G1, ATXN2L, ATXN3, AVEN, AZGP1, BAG2, BAG3, BAG5, BAIAP2, BCAR1, BCAR3, BCCIP, BCL9L, BDH2, BID, BLTP2, BLVRB, BNIP1, BOLA2, BOP1, BPGM, BRD3, BROX, BTF3L4, BUB3, C19orf33, C2orf76, C5orf22, C8orf33, C9orf78, CA2, CAB39, CACUL1, CALB2, CALD1, CALM1, CALU, CAMK1D, CAMK2G, CAMSAP1, CANX, CAPN7, CAPRIN1, CAPZA1, CAPZA2, CARM1, CARNMT1, CASC3, CASP14, CASP2, CASP6, CASP7, CASP8, CASP9, CAVIN1, CBFB, CBX1, CBX3, CBX5, CC2D1B, CCAR2, CCDC124, CCDC50, CCDC6, CCS, CCT2, CCT3, CCT4, CCT5, CCT6A, CCT7, CCT8, CD2AP, CD2BP2, CDA, CDC20, CDC37, CDC5L, CDK1, CDK4, CDK7, CDR2L, CDV3, CEP170, CEP55, CERT1, CES1, CFAP20, CHEK1, CHGB, CHMP1A, CHMP2A, CHMP3, CHN1, CHURC1, CIAO1, CIAO2A, CIAPIN1, CIRBP, CKS1B, CLIC4, CLINT1, CLNS1A, CLTA, CMPK1, CMTR1, CNDP2, CNN3, CNOT12, CNOT7, COASY, COG7, COMMD1, COMMD3, COPE, COPS5, COPS7B, COPZ1, CORO1B, COTL1, CPLX2, CPNE7, CPPED1, CPSF3, CPSF6, CPSF7, CPVL, CRADD, CRIP2, CRIPT, CRK, CRKL, CROCC, CROT, CRYZ, CSDE1, CSNK2A1, CSNK2A2, CSNK2B, CSRP2, CSTA, CSTB, CTBP1, CTBP2, CTH, CTPS1, CTSB, CTSL, CTTN, CTU1, CUL1, CUL4B, CUTC, CWC27, CWF19L1, CYB5R4, CYP27A1, CYRIB, CZIB, DARS2, DBR1, DCAF13, DCAF7, DCAF8, DCK, DCPH1, DCTN1, DCTN2, DCTN6, DCTPP1, DCUN1D1, DCXR, DDI2, DDT, DDX1, DDX21, DDX23, DDX42, DDX46, DECR1, DEK, DERA, DFFA, DHX15, DHX32, DHX36, DHX57, DHX9, DIAPH1, DIAPH2, DICER1, DIS3, DIS3L2, DKC1, DLGAP4, DLGAP5, DNAJB1, DNAJB4, DNAJB6, DNAJC2, DNAJC8, DNAJC9, DNAL1, DNM1, DNMT1, DNPEP, DPP3, DPP9, DPYSL2, DPYSL3, DPYSL4, DR1, DSC3, DTD1, DTL, DTYMK, DUS2, DUS3L, DUSP23, DUSP3, DUT, DYNC1I2, DYNLL1, DYNLRB2, DYNLT3, EDF1, EEA1, EEF1A2, EEF1B2, EEF2K, EFHD2, EFL1, EGLN1, EIF1, EIF1AX, EIF2AK2, EIF2D, EIF2S2, EIF3E, EIF3G, EIF3I, EIF3J, EIF4B, EIF4E2, EIF4ENIF1, EIF4G1, EIF4G3, EIF4H, EIF5B, EIF6, ELAVL1, ELOB, ELOC, ELP1, ELP2, EML1, ENAM, ENOPH1, EPB41L2, EPHX1, EPHX2, EPN1, EPRS1, EPS8L2, ERAL1, ERC1, ERI1, ERP29, ETHE1, ETNK1, EWSR1, EXOSC3, EXOSC6, FABP5, FAH, FAHD1, FAHD2A, FAIM, FAM114A1, FAM120A, FANCI, FAU, FBLIM1, FBXL18, FBXO22, FDPS, FEN1, FERMT1, FERMT2, FGF2, FH, FHL2, FHL3, FHOD1, FKBP1A, FKBP3, FLG2, FLYWCH2, FMNL1, FMR1, FN3K, FNBP1L, FNTA, FNTB, FOCAD, FOXK1, FRG1, FTO, FUBP1, FUS, G3BP1, GAA, GABARAP, GABRG3, GALE, GALK1, GALM, GANAB, GAPDH, GBF1, GBP4, GCLC, GDI1, GDI2, GFPT2, GFUS, GGCT, GID4, GINS3, GINS4, GIPC1, GLMN, GLO1, GLS, GMDS, GMPPA, GMPPB, GMPS, GNL1, GNPDA1, GNPDA2, GNPNAT1, GOPC, GOT1, GP1BA, GPD1L, GPKOW, GPX2, GRB7, GSK3A, GSN, GSPT1, GSTP1, GTF2F1, GTF2F2, GTPBP1, GUK1, GULP1, GYS1, H1-10, H1-2, H1-3, H1-4, H2AZ2, HADHA, HADHB, HAT1, HDAC4, HDAC6, HDDC2, HDGF, HDHD2, HEATR1, HEBP1, HEBP2, HECTD3, HEXB, HEXIM1, HGS, HIF1AN, HINT1, HK1, HMBS, HMCES, HMGB1, HMGB2, HMGB3, HMGCS1, HMOX1, HNRNPA0, HNRNPA2B1, HNRNPA3, HNRNPD, HNRNPF, HNRNPH1, HNRNPH2, HNRNPL, HNRNPM, HNRNPU, HNRNPUL1, HNRNPUL2, HPGD, HS1BP3, HSD17B4, HSF1, HSPA12A, HSPA14, HSPA1B, HSPA2, HSPA4, HSPA4L, HSPA8, HSPB8, HSPE1, HSPH1, HTATSF1, HUWE1, ICE1, IDE, IDH1, IDH2, IDH3A, IDI1, IFI35, IFIT5, IFRD1, IGBP1, IKBKG, IL18, IL18R1, ILF2, ILKAP, IMPA2, IMPDH1, IMPDH2, INPPL1, INTS11, INTS14, INVS, IPO11, IQCN, IRAK1, IREB2, IRF2BP1, IRF2BP2, IRS2, ISG15, ITIH2, ITPRIP, IVNS1ABP, KARS1, KHDRBS1, KHSRP, KIF1B, KIF21A, KIF4A, KIFC3, KISS1R, KIZ, KLC2, KMT2E, KNTC1, KPNA1, KRT80, KRT81, KRT82, KYAT1, KYNU, L3HYPDH, LAMB1, LANCL1, LANCL2, LAP3, LARP1, LCMT1, LDB2, LDHA, LDHB, LHPP, LIG1, LIMD1, LIN7A, LLPH, LMNB2, LRBA, LRRC14, LRRC40, LRRC47, LRRFIP1, LRRFIP2, LSM1, LSM3, LSM4, LSM6, LTA4H, LTF, LTV1, LUC7L, LUC7L2, LUC7L3, LUZP1, LXN, LYPLAL1, LYSMD2, LZTFL1, M6PR, MAD2L1, MAGED2, MAGOH, MAP1B, MAP1LC3B, MAP2K4, MAP3K21, MAP4, MAP4K4, MAP7, MAPK3, MAPK8, MAPKAPK2, MAPRE2, MARCKS, MAT2A, MAT2B, MATR3, MBNL1, MCM2, MCM4, MCM5, MCM6, MCM7, MCMBP, MCTS1, MCUR1, ME1, ME2, MED18, MEMO1, MEPCE, METTL13, METTL16, METTL26, METTL5, MGMT, MIB1, MID1, MID1IP1, MIF, MITD1, MLF2, MLH1, MMP10, MOCS2, MOCS3, MOS, MOV10, MPI, MRPL15, MRPL43, MRTO4, MSANTD1, MSH2, MSH3, MSH5, MSH6, MSRA, MTMR2, MTMR6, MTREX, MYCBP2, MYG1, MYH10, MYL12B, MYL6, MYO18A, MYO1B, NAA10, NAA30, NAA50, NACA, NAMPT, NANS, NAP1L4, NARS1, NAV1, NCBP1, NCCRP1, NCOA3, NCOA7, NCOR2, NDRG3, NEDD8, NELFB, NEO1, NFS1, NGLY1, NIT1, NLN, NME4, NME7, NMRAL1, NNMT, NONO, NOP16, NOP58, NPM1, NPM3, NQO2, NRCAM, NSF, NSFL1C, NSUN5, NT5C, NT5C3A, NTAN1, NTAQ1, NTMT1, NTPCR, NUCLEOLIN, NUDCD2, NUDT11, NUDT14, NUDT15, NUDT16, NUDT2, NUDT21, NUDT9, NUP205, NUP37, NUP85, NUTF2, NXN, NXPE2, OAS3, OAT, OCRL, OGDH, OGFOD1, OGFR, OPTN, ORC3, ORC4, ORC6, OSBP, OSBPL9, OSTF1, OTUD4, OTUD5, OTUD6B, OXNAD1, PABPC1, PACS1, PAFAH1B3, PAIP1, PAK2, PAK4, PALLD, PAPSS1, PARG, PARP1, PATJ, PAWR, PCBD1, PCIF1, PCNP, PCYT1A, PDCD5, PDE4D, PDHB, PDLIM2, PDLIM7, PDRG1, PDXK, PEG10, PELO, PEPD, PES1, PFDN2, PFDN6, PFKFB2, PFKL, PFKM, PFKP, PGD, PGGT1B, PGK2, PGM1, PGM2L1, PGM3, PHAX, PHF5A, PHF6, PHKB, PHLPP2, PIN1, PIN4, PKLR, PKM, PLAA, PLCB3, PLCXD3, PLD3, PLEC, PLEKHA2, PLEKHF1, PLIN3, PLK1, PLOD1, PLOD2, PLP2, PLPBP, PLS1, PML, PMM1, PNP, PNPO, POLA1, POLD2, POLD3, POLE3, POLR1A, POLR2A, POLR2B, POLR2E, POLR3A, POP1, POP7, PPA1, PPA2, PPAT, PPFIA1, PPID, PPIE, PPIF, PPIH, PPIL1, PPIL3, PPIL4, PPIP5K2, PPM1A, PPME1, PPP1CA, PPP1R14B, PPP1R18, PPP1R2B, PPP1R37, PPP1R8, PPP2CB, PPP2R1B, PPP2R2A, PPP4R2, PPP5C, PPWD1, PRCC, PRDX1, PRDX5, PRIM2, PRKAA2, PRKACA, PRKACB, PRKAR1A, PRKCA, PRKCSH, PRPF4, PRPF40A, PRPF6, PRPS1, PRPS2, PRRC1, PRRC2C, PRSS1, PSMA1, PSMA2, PSMA6, PSMB1, PSMB5, PSMB8, PSMB9, PSMC1, PSMC2, PSMC4, PSMC5, PSMD10, PSMD11, PSMD14, PSMD2, PSMD3, PSMD4, PSMD5, PSMD6, PSMD7, PSME3IP1, PSMF1, PSMG3, PSPC1, PTER, PTGES3, PTPN6, PUDP, PURA, PUS7, PWP1, PYCR3, PYGB, QARS1, QDPR, QKI, QRICH1, QTRT2, RAB13, RAB18, RAB1A, RAB27B, RAB2A, RABEP1, RABGGTA, RAC1, RACK1, RAD23B, RAD50, RALBP1, RAN, RANBP1, RANBP10, RANBP3, RBBP4, RBBP7, RBBP9, RBCK1, RBKS, RBM12, RBM26, RBM3, RBM39, RBM4, RBM42, RBM47, RBM8A, RBMX, RBX1, RCC2, RCCD1, RCN1, RDX, RECQL, REL, RENBP, REPS1, RFC2, RFC3, RGS10, RHOG, RIDA, RIOK1, RIOK2, RIOX2, RNASEH2A, RNASEH2B, RNASEH2C, RNF181, RNGTT, RPA1, RPA2, RPL10, RPL10A, RPL13, RPL13A, RPL14, RPL15, RPL17, RPL18, RPL18A, RPL19, RPL21, RPL22, RPL22L1, RPL23, RPL23A, RPL24, RPL26, RPL27, RPL27A, RPL28, RPL29, RPL3, RPL30, RPL31, RPL32, RPL34, RPL35, RPL35A, RPL36, RPL36A, RPL36AL, RPL37, RPL38, RPL39, RPL4, RPL5, RPL6, RPL7, RPL7A, RPL8, RPL9, RPLP2, RPP25, RPP25L, RPP30, RPP40, RPRD1B, RPS11, RPS13, RPS14, RPS17, RPS18, RPS19, RPS2, RPS20, RPS21, RPS23, RPS24, RPS25, RPS26, RPS27A, RPS28, RPS3A, RPS4X, RPS5, RPS6, RPS6KA1, RPS7, RPS8, RPS9, RPSA, RRBP1, RRP12, RTL8C, RUFY1, S100A10, S100A13, S100A6, SAAL1, SACK1G, SACK1H, SAMHD1, SAP30BP, SAR1A, SART3, SBNO1, SCAMP3, SCAPER, SCFD1, SCIN, SCLY, SCRN2, SCRN3, SEC23B, SEC23IP, SEC24B, SEH1L, SELENBP1, SEMA3F, SEPHS1, SEPTIN11, SEPTIN6, SEPTIN7, SEPTIN8, SERBP1, SERPINB8, SERPINB9, SERPINC1, SET, SETD7, SF1, SF3A1, SF3A3, SF3B1, SF3B2, SF3B3, SFN, SFPQ, SGTA, SH3BGRL, SH3BGRL3, SH3GLB1, SH3KBP1, SH3PXD2B, SHC1, SHCBP1, SHPK, SIGLEC1, SKIC2, SKIC3, SKIC8, SKP1, SLC4A1AP, SLIRP, SMAP1, SMARCE1, SMC1A, SMC2, SMC3, SMC4, SMG9, SMNDC1, SMOX, SNAP29, SND1, SNRNP40, SNRNP70, SNRPA, SNRPA1, SNRPB2, SNRPD2, SNRPF, SNRPG, SNW1, SNX1, SNX17, SNX2, SNX3, SNX4, SNX5, SNX8, SOD2, SORBS3, SORD, SPAG7, SPG21, SQSTM1, SRA1, SRC, SRP14, SRPK1, SRPK2, SRRM2, SRRT, SRSF1, SRSF2, SRSF6, SRXN1, SSB, ST13, ST6GAL1, STAM, STAMBP, STAMBPL1, STAT3, STAT6, STAU1, STAU2, STEEP1, STK26, STK32C, STMN1, STRAP, STRIP2, STUB1, SUB1, SUCLG1, SUGT1, SULT1A1, SULT1A4, SUMF2, SUMO2, SUPT4H1, SUPT5H, SUPT6H, SWAP70, SYAP1, SYNE3, SYNGR2, SYNRG, TAB1, TACC3, TAF15, TAGLN, TAGLN2, TALDO1, TATDN1, TBC1D13, TBC1D2, TBC1D4, TBCA, TBL1XR1, TCEA1, TCERG1, TCF12, TCF25, TCP1, TDRP, TEX30, TF, TFE3, TGFBI, TGM2, THAP11, THG1L, THRAP3, THUMPD1, THYN1, TIMELESS, TINF2, TLE3, TLK2, TLN1, TMA16, TMEM67, TNFAIP8, TNPO3, TNS4, TOLLIP, TOM1L1, TOMM34, TOR4A, TP53I3, TP53RK, TPD52, TPD52L2, TPM3, TPMT, TPPP3, TPT1, TRA2B, TRAP1, TRAPPC13, TRAPPC2L, TRIM25, TRIM28, TRIM36, TRIM65, TRIO, TRMT1, TRMT1L, TRMT6, TRMT61A, TRNT1, TRPM5, TRUB1, TSEN2, TSEN34, TSLIG3A, TSNAX, TSR1, TSR2, TSSC4, TTC1, TTC9C, TTN, TUBB2B, TUBB3, TUBB8, TWF1, TXN, TXNDC12, TXNL1, TXNRD1, TYW5, U2AF1, UAP1, UAP1L1, UBA3, UBA5, UBAC1, UBAP2L, UBE2I, UBE2L6, UBE4B, UBL4A, UBQLN1, UBQLN2, UBQLN4, UBR5, UBXN1, UCHL3, UCHL5, UCK2, UCKL1, UGP2, UMPS, UNG, URI1, UROD, UROS, USP10, USP14, USP16, USP3, USP5, USP7, USP8, UTP18, VARS1, VAT1, VAV2, VBP1, VCAN, VCPIP1, VPS11, VPS26A, VPS33B, VPS35, VPS41, VPS45, VPS52, WASHC2C, WASL, WBP11, WBP2, WDFY1, WDHD1, WDR1, WDR12, WDR44, WDR45B, WDR5, WDR55, WDR77, WDR82, WRAP53, XRCC5, XRCC6, XRN2, XYLB, YAP1, YARS1, YBX1, YBX3, YTHDF2, YWHAE, YWHAZ, ZC3H15, ZCCHC12, ZFP91, ZFYVE19, ZNF180, ZNF185, ZNF207, ZNF281, ZNF469, ZNF622, ZNRD2, ZPR1, ZYX
Column: mmc1.xlsx-Hoja1-ME_Turquoise

Paper: PMC13594467 (part 1 of 3)
